Paper: PMC6092882
Gene lists read by software from the paper's tables and supplementary files (Rummagene). Names were converted to human gene symbols, whatever the organism studied; row order is not kept.

Column: mmc3.xlsx-Gene_list-Gene_list_for_comparison_of_gene_expression_between_3D-ECs_and_2D-ECs
Caption: Detailed gene expression analysis (**Data S2**)  Data S2. Gene List, Related to Figures 5 and S7
Genes (23): FOXH1 NANOG CFAP95 USP44 DPPA2 NODAL SOX2 POU5F1 ZFP42 FOXD3 SCN1A HESX1 HES3 OTX2 PRDM14 SYT6 DPPA3 CRIPTO FGF2 SCGB3A2 SOX15 GDF3 GPR176

Column: mmc3.xlsx-Gene_list-Unnamed_1
Caption: Detailed gene expression analysis (**Data S2**)  Data S2. Gene List, Related to Figures 5 and S7
Genes (44): COL15A1 COL6A2 COL5A3 COL26A1 COL17A1 COL23A1 COL9A3 COL28A1 COL8A1 COL14A1 COL6A5 COL4A1 COL4A6 COL1A1 COL8A2 COL16A1 COL12A1 COL22A1 COL5A2 COL1A2 COL21A1 COL9A1 COL6A6 COL6A3 COL11A1 COL10A1 COL6A1 COL4A5 COL4A2 COL9A2 COL11A2 COL4A4 COL25A1 COL3A1 COL20A1 COL24A1 COL19A1 COL4A3 COL7A1 COL27A1 COL18A1 COL5A1 COL13A1 COL2A1

Column: mmc3.xlsx-Gene_list-Unnamed_2
Caption: Detailed gene expression analysis (**Data S2**)  Data S2. Gene List, Related to Figures 5 and S7
Genes (12): LAMC3 LAMA2 LAMB1 LAMA3 LAMC2 LAMA1 LAMB4 LAMB2 LAMB3 LAMA5 LAMA4 LAMC1

Column: mmc3.xlsx-Gene_list-Unnamed_3
Caption: Detailed gene expression analysis (**Data S2**)  Data S2. Gene List, Related to Figures 5 and S7
Genes (26): ITGAX ITGAV ITGA2B ITGB6 ITGAE ITGA1 ITGA2 ITGB7 ITGB8 ITGA8 ITGB1 ITGA6 ITGA9 ITGA5 ITGAM ITGA3 ITGAD ITGAL ITGA10 ITGB3 ITGA4 ITGB5 ITGB4 ITGA7 ITGA11 ITGB2

Column: mmc3.xlsx-Gene_list-Unnamed_4
Caption: Detailed gene expression analysis (**Data S2**)  Data S2. Gene List, Related to Figures 5 and S7
Genes (17): TIMP1 MMP17 MMP1 MMP15 MMP24 MMP14 MMP11 MMP16 TIMP3 MMP3 MMP2 MMP25 MMP19 TIMP2 TIMP4 MMP9 MMP23B

Column: mmc3.xlsx-Gene_list-Unnamed_5
Caption: Detailed gene expression analysis (**Data S2**)  Data S2. Gene List, Related to Figures 5 and S7
Genes (13): FBLN5 FBN1 VWF DCN THBS2 HSPG2 THSD1 TNC FN1 NTN1 EFEMP1 FBLN1 NID1

Column: mmc3.xlsx-Gene_list-Unnamed_6
Caption: Detailed gene expression analysis (**Data S2**)  Data S2. Gene List, Related to Figures 5 and S7
Genes (66): CCL25 NGF ANG VEGFA VEGFB CSF2 IL7 IGFBP2 TGFA MMP9 ICAM1 CCN2 FGF1 MIF TNFRSF11B VEGFC CCL4 CXCL6 TIMP1 FGF7 CD40LG HGF ENG IL2 TIMP2 CCL2 EGF CCL7 CXCL16 IGFBP1 IL6 CCL3 IL10 ANGPT2 FGF10 GDF2 CXCL9 IGF1 TGFB1 CCL23 IFNG CCL1 HBEGF IL1B CSF3 FGF2 EDN1 CXCL8 CXCL5 KITLG CD14 CXCL2 PDGFA PECAM1 CCL8 CXCL10 IL4 CXCL1 CXCL11 TIMP4 ANGPT1 IL5 CCL5 VEGFD CDH5 TNFRSF10C

Column: mmc3.xlsx-Gene_list-Unnamed_7
Caption: Detailed gene expression analysis (**Data S2**)  Data S2. Gene List, Related to Figures 5 and S7
Genes (72): CUL1 CCNF CDC25C CDC25A CDK6 CDC16 CDKN1A SERTAD1 RBBP8 HUS1 CCNG1 CDKN1B CDK1 CUL3 CASP3 CCNA2 RAD1 NBN MNAT1 BIRC5 CHEK2 ABL1 RB1 CDK5RAP1 CDK4 BCCIP CDC34 MCM3 CHEK1 MCM4 CCNT1 CCNH CDK7 RAD17 GTSE1 CKS2 CDKN2A MCM2 CDK5R1 MRE11 ANAPC2 KPNA2 CCND1 MCM5 RAD51 CDK2 CCNG2 CKS1B E2F1 MAD2L2 STMN1 CDC20 SKP2 BRCA1 CUL2 ATM KNTC1 MDM2 CCNE1 CDC6 GADD45A CCNB1 CDKN3 BRCA2 ATR WEE1 TP53 AURKB RAD9A MAD2L1 CDKN2B CCNB2

Column: mmc3.xlsx-Gene_list-Unnamed_8
Caption: Detailed gene expression analysis (**Data S2**)  Data S2. Gene List, Related to Figures 5 and S7
Genes (21): GCK PGAM2 PGK2 GPI PGK1 PGM2 HK2 ALDOC ALDOA PGM3 PFKL BPGM PGM1 ENO1 GALM ENO2 ENO3 HK3 ALDOB PKLR TPI1

Column: mmc3.xlsx-Gene_list-Unnamed_9
Caption: Detailed gene expression analysis (**Data S2**)  Data S2. Gene List, Related to Figures 5 and S7
Genes (46): S1PR1 NOS2 NOS3 EMCN EFNB2 CHD7 NOTCH4 EGFL7 GJA5 NOTCH1 NKX2-5 APOLD1 SGPL1 GJA4 PLXND1 PGF CXCR4 MYO1E RBPJ CDH5 FOXC1 DLL4 KDR LMO2 APOB FOXO1 SOX17 ECSCR HEY1 AMOT VEGFA EDN1 RUNX1 HEY2 FLT1 ACE ROBO4 ANGPT2 SOX18 FOXF1 JUN NODAL TNFAIP2 ID1 EFNA1 JAG1

Column: mmc3.xlsx-Gene_list-Unnamed_10
Caption: Detailed gene expression analysis (**Data S2**)  Data S2. Gene List, Related to Figures 5 and S7
Genes (55): TYMP TEK NPPB NOTCH4 JAG1 TIE1 THBS1 EDNRA EDN1 ITGB1 FGF2 ID1 COL18A1 CX3CL1 MMP9 FN1 NPR1 FLT1 NRP2 AKT1 ANG PLAU ANGPT2 KLK3 CCL2 IL6 HPSE PGF VEGFD NRP1 NOS3 PTGS1 FGF1 IL1B HMOX1 SERPINE1 VEGFB ITGA5 PTGS2 PF4 VEGFA KIT VEGFC MMP2 HIF1A ITGB3 ENG KDR FASLG CCL5 F3 ANGPT1 SPHK1 ITGAV ANPEP

Column: mmc3.xlsx-Gene_list-Unnamed_11
Caption: Detailed gene expression analysis (**Data S2**)  Data S2. Gene List, Related to Figures 5 and S7
Genes (25): PDGFB ERAP1 FGF6 HGF VEGFD IL18 PGF GRN FGF1 LEP JAG1 PROK1 TYMP KITLG VEGFA GRP TNNT1 TGFA FGF13 VEGFC FGFBP1 FGF2 PDGFD MDK EREG

Column: mmc3.xlsx-Gene_list-Unnamed_12
Caption: Detailed gene expression analysis (**Data S2**)  Data S2. Gene List, Related to Figures 5 and S7
Genes (18): BNIP3L HIF1AN ARNT NCOA1 PER1 COPS5 HIF1A EPO ADM CA9 HMOX1 HNF4A MMP9 LDHA HIF3A SERPINE1 VEGFA SLC2A1

Column: mmc3.xlsx-Gene_list-Unnamed_13
Caption: Detailed gene expression analysis (**Data S2**)  Data S2. Gene List, Related to Figures 5 and S7
Genes (54): NCK1 MAPK7 AXIN1 CBL CXCL12 CTNNB1 MAPK3 EPHA6 ITGB1 RAC1 MAPK13 NGEF SH2D3C EPHB2 EPHA4 EPHB6 RASA1 KALRN EPHB3 AFDN SORBS1 EPHA7 ROCK1 PIK3CG EPHA8 MAPK6 MAPK1 MAPK8 EPHA3 SRC EPHB1 MAPK12 ABL1 MAPK10 EPHA1 RAC3 MAPK4 CDC42 ABI1 RRAS FYN PTK2B NCK2 EPHB4 RAC2 EPHA5 ROCK2 MAPK14 MAPK11 MAPK9 CXCR4 PTK2 RGS3 EPHA2

Column: mmc3.xlsx-Gene_list-Unnamed_14
Caption: Detailed gene expression analysis (**Data S2**)  Data S2. Gene List, Related to Figures 5 and S7
Genes (38): NOTCH4 NOTCH1 DLL3 NCOR2 HES5 DLL4 HEY1 PPARG RBPJ HES7 ADAM10 PSEN2 PSEN1 HDAC1 NUMB KRT1 MFNG RFNG JAG2 SNW1 DTX1 HES1 MAML2 RBPJL LFNG FOXC1 JAG1 NOTCH2 ADAM17 CREBBP MAML1 NCSTN DLL1 PSENEN HEYL EP300 NOTCH3 HEY2

Column: mmc3.xlsx-Gene_list-Unnamed_15
Caption: Detailed gene expression analysis (**Data S2**)  Data S2. Gene List, Related to Figures 5 and S7
Genes (54): RUVBL1 WNT7B WNT16 WNT10A FZD9 EP300 DVL1 WNT2B CTNNBIP1 FZD8 GSK3B DKK1 WNT1 SOX17 AXIN1 LEF1 DIXDC1 AXIN2 TCF7 LRP6 DKK3 NKD1 CSNK2A1 TCF7L1 CTBP1 WNT4 GSK3A WNT2 LRP5 DVL2 FZD1 FZD2 FZD4 CSNK1A1 FZD7 PORCN WNT3 WNT7A FZD6 PYGO1 FRAT1 SFRP4 BCL9 TLE5 FZD3 WNT8A CTNNB1 CXXC4 WNT6 WIF1 WNT3A SFRP1 FZD5 APC
